Paper: PMC5840953 (part 1 of 2)
Gene lists read by software from the paper's tables and supplementary files (Rummagene). Names were converted to human gene symbols, whatever the organism studied; row order is not kept.

Column: Table2.xlsx-AD_VCX-Gene
Caption: lists of differentially expressed genes (DEGs) directly from the original study (Liang et al., **2**)  Click here for additional data file
Genes (1506): CHCHD2, PDS5A, KHDRBS1, POLR2K, ATG5, FUT8, NDUFA6, PLPP1, HMGCS1, GABRA4, NAMPT, LAP3, FBXO32, CSNK2A1, DALRD3, GABRG2, CPEB3, QKI, HSD17B14, IFI16, PRKD2, EIF4B, THSD1, CPLANE2, MAP2K3, MRPL32, CSTF2, POM121, SH3GLB2, EID1, LETMD1, RNF32, POLN, MAGED1, HDGF, PPP1R2, PCLO, KCNJ10, MXI1, PPP6R2, TRMT5, TCF12, MIGA1, SLC38A2, JAZF1, ANKRD29, C1D, AJAP1, PCM1, INPP5F, ADAMTS2, THAP5, RSF1, ZNF329, MCAM, ERICH3, CARM1, SOX1, TAC1, ATAD1, OSBPL10, NEDD4L, SUB1, SLC41A3, CHMP5, ZC2HC1A, CNOT1, APOL2, WWC1, GNA12, BUB3, AMPD2, RREB1, SS18L2, NMRAL1, ZNF267, CREG1, MSX1, SOX8, NAV3, TNIK, CCT6A, EZR, ITPKB, ZNF444, SYNJ1, VSNL1, NOP56, ATP6V0E1, EIF5A, VPS36, CDH13, CEP15, MAPK8IP2, DNAJC12, ARRDC3, C4A, DHFR, HNRNPLL, LHX2, BECN1, ZNF580, PRKCSH, OPHN1, SRRM2, EIF3F, CSE1L, HPRT1, RPUSD3, RTN2, AFF2, PARL, ARHGAP23, LANCL1, SLC25A40, TTC8, ANXA5, NAP1L5, PNN, RECQL, GPM6A, ANAPC13, RBM17, SCRN3, TMEM97, RAB11FIP3, ACSL3, MPPED2, ERLEC1, LMO4, SORL1, DDX50, IRS2, TSPAN33, STAT5B, ARMC1, KLHDC1, ARIH1, CAPRIN1, TBC1D16, MAGI1, DHX40, PTPRN2, GAD1, EIF2B1, DBI, A1CF, BTBD8, EIF4G2, NCS1, GOLGA8B, SMIM19, PHLPP1, MBNL1, STRBP, AP1S2, MIF4GD, ABLIM1, MT1G, UBE2V2, KPNA2, GOSR1, IPO9, CASKIN1, ADAM9, MICAL3, VOPP1, H4C14, ATP5IF1, DDX17, GAS2L1, RHOF, PPM1F, ERBIN, PFKL, PTP4A2, TAF2, AKT1, DGKE, NAAA, DNAJA2, OCIAD1, ZNF512, GPBP1, DYNC2LI1, BEND5, SAT1, INA, FKBP3, CSPP1, EIF5, H1-10, BABAM2, YPEL4, FTL, TERF1, PTBP1, SNN, DAZAP2, GPHN, FAM174A, USP53, HSD17B11, GTF2A2, PIK3CB, GPRASP2, DCHS1, METTL3, SLC44A5, GPSM1, KHNYN, NFIA, FUCA1, PABPN1, EIF3H, VRK1, TOMM20, HTATIP2, NKRF, CARHSP1, PTPA, ZC3H15, BACE2, LRRTM2, KDELR1, PA2G4, MLH1, WBP11, SNRPN, MMD2, STK3, ARL1, ZDHHC7, MACF1, PCSK1, ADH4, APP, ALK, STMN1, UQCRC2, USO1, TAF7, MAX, POP4, HSPA5, PRKD1, GTF2H1, CHD3, ORMDL1, PIK3CD, FIBP, NLK, TAOK3, STS, COX5A, NFAT5, FBXO3, UBE2A, PHF2, LAMC1, NSD3, FBXO28, NDUFB5, GTF2E2, KMT2E, RPL14, BRD9, LIN7C, YWHAB, CCNT2, THUMPD3, KCND2, SERPINI1, PIEZO2, ZNF398, SLC6A12, PIAS4, TRPC1, PPT1, TOP2B, SERBP1, LZTR1, SFXN5, SYT17, HNRNPDL, GRIK1, DSTN, LRRC49, DDR2, WNK1, OXA1L, ATP1A2, SLC30A9, GFM1, KIAA1217, CCPG1, ASIC1, MCL1, CDKL5, FAM78A, NPAS3, MED13, MASP2, GRIK5, CSNK1A1, DPP6, COMMD10, MAFK, EXOC8, IQCB1, MAP3K4, NXN, MAT2A, PSMA5, SESTD1, HINT1, HENMT1, BLOC1S6, NENF, MICU2, ANP32E, ACADSB, CKMT1B, CNN3, ANKMY2, PPP6C, SRP72, HNRNPC, HMGN2, DHX36, WDR47, HNRNPK, POLR3GL, MINK1, SYT1, SLC35D4, DEDD, ZBTB7A, UFL1, PRRC2C, GNG12, ATF6, PEX2, SGIP1, PAK1, EIF4G3, IBTK, ARPP19, TM2D2, CMTM3, RWDD3, LMO3, C6orf62, MSI2, COX11, DET1, PGAP1, SELENOH, FGFR1, RFX2, TTC19, SLC1A1, CERS2, ZNF500, IFT25, HARS2, ARCN1, APEX1, TBX3, SLC60A2, PARP10, PPP1R7, AFF1, ZNF518A, RAB31, DNAJC16, ZNF320, SCRIB, CBL, PDS5B, ARHGAP33, GRPEL1, POLR3H, CCDC28A, MRPL41, ITSN2, TAFA1, SPTBN2, SRSF11, VGLL4, TSG101, FBXL18, RBM12, WARS1, LDLRAP1, EEF1D, TUBG2, MTREX, CDKL1, DNAJC8, GPR85, ARL6IP6, PMS1, VASN, PPP2R5E, GHITM, DNAJB9, RTRAF, PPP2R3C, DROSHA, ZNF91, UNC119, POLR1G, SHANK2, KBTBD4, CDH2, CDK4, OLIG1, MLEC, ACBD3, SYTL2, FAM120AOS, FH, BZW1, PHYHD1, TACC1, PFDN4, HTR2A, BCAT1, SFXN3, HYI, UBQLN4, RAB22A, SEMA3F, PADI2, CHMP2B, UBE2L3, CCDC88A, GLS2, RHOQ, PYCR1, CAMSAP2, DIP2A, CLIP2, ABTB1, PCDH7, BMP7, AGL, EIF5B, ATG3, TPPP, ACO1, PIDD1, NOL4, PHF1, GLE1, LIPE, STAT4, UBL3, UBE2E1, MBD4, REEP1, ATP5MG, ARRB1, TMEM65, NOTCH2, EBNA1BP2, H2AC18, CHDH, APLP2, AZIN1, IMMT, KIF1C, PHYH, JMJD1C, PAPSS1, PREP, ZFAND3, MYO10, VCAN, GMEB2, TPM3, GUCY1B1, AIMP2, FAM162A, ASXL3, MTFR1L, TRA2B, NAV1, REV1, PCED1A, ERCC3, PAPOLA, SLC12A7, ARHGAP35, CEP170B, LSM14A, TBC1D14, RAB14, DPP8, ELOC, LARP1, CD200, ZNF25, PAK3, NRIP2, CXCR4, ARL6IP1, MEMO1, LRRC14, KMT5B, DTYMK, NIF3L1, ATP13A5, BANP, N4BP2L2, RPL5, DUSP8, PARVA, FARP1, ZNF302, NPM1, NRXN3, CST3, ZNF567, NRBF2, CALB2, KBTBD7, SEZ6L2, GFM2, TUBE1, FYCO1, GABRA1, RAPH1, XRCC6, MID1IP1, MTMR10, GRID1, ENTREP1, ICA1L, MED4, ZNF32, GOLGA1, GOT2, CIBAR1, POMP, CDR2, SH3BGRL, SLC16A14, DIXDC1, SIRT2, BRMS1L, BRSK1, CTDNEP1, SYDE1, MRPS35, CALR, SCG5, JMY, ING5, RBM22, RNF8, FLACC1, SBDS, SLC39A12, GSK3A, TMEM14B, SMYD3, CBX7, BCLAF1, PPM1K, SUMO2, GLO1, OLA1, COPS2, PLK2, ATR, TRUB1, PTCD1, GLTP, CDH18, DENND2B, MMUT, IP6K1, TSNAX, TASOR, MAPK3, TCEA2, DBN1, TBL2, EFTUD2, TIA1, IRF3, TRIM4, SPOUT1, WDR5B, ACAT1, EDNRB, LRCH1, FBXL5, CDO1, RFC1, ERBB4, NFIB, CDS1, PRICKLE1, TAF9B, SMARCA2, CIC, GTF2A1, PPP2R5B, PABIR1, RAB11B, TPD52L1, SOX10, CDK12, HHAT, MCUR1, SCML2, FBXO31, UBE2E3, CCDC34, DCTN4, MAGOH, SEMA6D, ZBTB45, DAB1, SH3BP2, NDC1, MTF1, FYRD1, RPS6KB1, PIK3R4, MXD1, YEATS2, GOLIM4, ZFP36L1, PHF19, GRIN2A, NRIP1, KAT6A, TRAP1, U2AF2, NDUFB10, DYNC1I2, AQP4, TCF3, TMX1, GATB, SEC24B, SAMM50, TP53INP1, SCO2, ZBTB20, BLTP2, ZNF641, NCALD, DNAH3, RAB40B, ZNF540, FOXO4, SCG2, NEFL, SLU7, SLC1A6, LAMB1, RIPOR1, ABCA9, NBN, TET2, ANKH, ZKSCAN1, MED17, CNTNAP5, NBL1, TTYH2, RANBP2, LRPPRC, ZBTB21, ANKRD13B, SKIC3, MRPS10, PPWD1, RBMX, GPRC5B, TRPS1, ARMCX1, NFIC, MAF, DZIP3, GATA2, NSD2, CDK16, COPS6, TNNI3K, CSF1, NBEA, MYO18A, CIRBP, DGKG, CDC5L, ATP2A2, FGFR2, DCAF4, IL1RAPL1, ARHGAP32, RND2, ADRM1, NRN1, TMEM41A, CSRNP2, TNFRSF14, TRIM41, LARP1B, CZIB, RAB11A, YIPF5, EOLA1, TAX1BP1, TIMM44, TXNDC15, TBC1D7, REEP5, GTF2B, CSK, PCNA, ANAPC10, RCAN2, SLC25A16, NF2, BLTP1, LEMD3, INPPL1, SH3KBP1, VPS13B, STRC, USP19, BICRA, SMOX, SEC23B, HSPA14, PHF3, FYN, RHOU, SOX5, UTP18, CACNA1D, PNMA2, KCNC4, SEMA4C, CXADR, ARHGEF7, AGAP3, RBM27, RASA4, TSPAN9, KSR1, THYN1, RALGPS1, POLR3E, ID4, REPS1, FCHSD2, USP35, TALDO1, NEK1, PPP1R16B, SRSF3, ILF3, GNAO1, CDK2AP1, MTDH, PSMB2, ACTR1A, ARHGEF26, PTPRK, FIGNL1, COX5B, NAA35, FOXJ3, TMEM59, ITGAE, MTX2, SLC4A1AP, MED21, HNRNPM, EIF4G1, CNTN1, ZNF213, SAP30BP, RBMS1, MAPK11, ATP2C1, SYNCRIP, NACC1, ZNF184, ZNF528, WIZ, CYTH2, SLC19A2, MTPAP, LPIN1, ACTN4, ELOVL4, PPP3CA, LHPP, ZBTB47, C9orf72, TASP1, ACTR10, THTPA, MYSM1, GOLT1B, PTPRS, NUP54, CTDSPL, PPP1R8, EGR1, CALM1, KIF3B, ZNF354A, BCCIP, VPS35, KLC2, AMMECR1, PPP3CB, TSEN15, TRAK2, RGS7, CACNA1E, REPS2, PTGDS, ZIC2, EOLA2, UBE2N, HACE1, ZNF529, VPS33B, TRAM1L1, RAB1B, PSPH, PDHA1, UBE2R2, PHF20L1, AK1, GLUL, GDAP1, PARP11, CNPY2, BMP2K, COL27A1, IL17RB, VPS41, ANK3, GGA3, SLC39A9, CACNB4, THUMPD1, MET, ASNS, PLPPR4, STAM, PSMA1, CYB561, MIMS2, CHCHD7, MTMR9, TXNDC12, EMX2, ISCA1, KPNA6, VPS16, SLC3A1, DDR1, EIF1AX, VTI1A, MED14, MTHFD1L, CLCC1, GPER1, ZNF26, PGRMC1, LRRC8B, CASP7, ITGB5, EXOC1, ATP6V1B2, SLC4A11, SLC18B1, ST6GAL2, SUPT7L, STMN4, IFI27L2, EIF3A, SLC25A18, ADGRG1, ZNF706, ARL8B, PEA15, UBAP2L, CNOT8, NDN, POLB, BEX5, ARMH3, ARL4C, STX6, PXDC1, STX17, MRPL50, CPQ, IGDCC3, GPALPP1, COTL1, GPR158, SRD5A1, CLU, TLL2, CAPRIN2, SLC41A1, CBS, NRIP3, BRD4, CAPS2, DPP9, TRAF7, CSTF2T, TAFA5, CNTNAP2, RABEP1, PLPBP, UBE2F, TRHDE, ZNF317, MEAF6, LARS1, CTTN, PTPRM, PYGB, PIP4P2, CDK11B, PRPF40A, CTR9, VLDLR, BTBD6, PTGES3, SAMD4A, GLIS3, TXNDC9, P4HTM, PSMD4, IFT54, POLE3, CDH22, DDX47, GTF2I, HACL1, ATP5F1D, CHCHD6, LPIN2, POLR1B, RPL17, LAMTOR3, STOX2, UBLCP1, LRATD1, TRMT10C, CRYZL1, MAP7, MMADHC, DTX3, SLC16A6, UBE2D2, RUFY3, ZNF627, BAG5, CNOT7, IPO8, HMGB2, RFTN1, TERF2IP, MED7, HAUS6, OLFM1, PAIP2, CRBN, PSMD11, MBD5, SLC35E1, SRSF5, COPS4, PPP2CA, STAMBPL1, KLF15, CCNL1, KLHDC9, EEF1E1, HPCA, KIFBP, EPS15L1, PRKCA, TMEM167B, RGMA, ACSL6, CAMTA1, OPA1, RGS3, MTMR4, MPP1, DNMT1, ARIH2, MRAP2, TGFBRAP1, MAL2, NTNG2, GLT8D1, CDK6, CYP3A4, CDC27, SNRNP48, ACP6, MKKS, HSP90AA1, NT5DC1, VAMP7, GDPD1, PURB, SHMT2, SLC35B1, EHBP1, SUMO1, TATDN3, NDUFA5, SAMHD1, MAD2L1BP, CDIPT, ACTG1, MPPED1, PRKAR1A, PDZRN3, CAPZA1, NGB, RABL6, SLC25A23, SMARCA4, KIF9, CFAP20, PTPN5, SLC26A5, PINX1, SHARPIN, ZNF384, ANKRD9, NPRL3, SLC12A9, ZNF544, HGSNAT, CDH12, CHST11, YIPF2, PEF1, TFEB, LRFN4, YWHAZ, IER3IP1, NDFIP2, TARS1, SEC31A, XPR1, TAF3, KLF9, SLC17A5, DRC4, CCT4, LONP2, LRRC8A, EIF4A1, SYNGR1, AKT3, SERP2, BAG3, RPL38, PIERCE2, EI24, PAM, FOXN3, PARD3, NDUFA9, PRMT8, OIP5, BMPR2, CDC40, TRAPPC6B, R3HDM1, ARL5A, ADORA2A, DDX41, KBTBD11, NUDT21, RHOBTB3, ZFAND6, DDX52, PXN, TM2D3, MYCBP2, MEF2C, NEUROD2, ATP2B3, PPM1E, ACP1, SLC11A2, FZD8, MCTS1, CYB5A, CCKBR, RCHY1, LYPLAL1, ZFR, SASH1, WDR48, ZNF12, DDIT4, TSPYL5, MLXIP, SPATA7, STK11, SSX2IP, ZNF133, LGALS8, EGFR, PLA2G5, STAT1, NHSL1, SCOC, SLC6A6, EIF3D, TLDC2, GCC2, RNF14, SYT4, RAD17, JPT2, SGSM3, CYB561A3, ASCL1, POMT2, TUSC2, YME1L1, GOLGB1, NDUFS4, NAP1L3, RRP15, DNAJB14, ERMP1, CREBBP, APOC1, RAB2A, ZWINT, ZBTB38, GFAP, MT1M, PIP5K1A, CTDSP2, CHTOP, RND1, ZNF148, BBX, KCNIP4, BICRAL, EWSR1, ADSL, HMGCR, MBD3, GATAD2A, USP28, CELF2, ADAP1, PPP2R2A, PHLDA1, ZNF615, SMG5, DTX1, ZBTB4, HIF3A, PUM2, HP1BP3, PIGC, SCN2B, PPARD, RECK, LGMN, BDH2, TMCC2, PRPF4, FBXL14, TENT2, ATP5PB, SOX9, ATP8A2, AIDA, IARS1, CHPT1, ZBTB8A, ITSN1, MT1F, PPP6R1, RBSN, HMGB3, PGRMC2, CEP41, IGSF3, PPP1R26, MT1E, NRXN2, PLPP7, MRPL58, ZCCHC24, RUSC2, NMNAT2, ZZZ3, POLR1D, SLC35B4, DENND1A, EPB41L1, EIF3M, ARHGAP5, KLHL21, MOB4, GSS, ANKRD11, ADD1, SRP19, YWHAQ, FGD4, NELFA, SYT11, AK2, SESN2, SORBS2, TUBGCP5, TCERG1, DIMT1, ZNF19, SOCS5, CKAP5, TFE3, CRNKL1, CYFIP2, TBC1D10B, COQ4, NDFIP1, GTF2H3, BTF3L4, SELENOI, PAX6, GPRASP1, MVK, CHMP4A, KIAA0232, HNRNPUL1, FOXP1, DAB2IP, DDX18, UBE3A, VCPKMT, MMP16, ATP5F1C, FRYL, CFAP263, ARHGEF10L, ELMO1, MAST2, MAPK9, SLIT2, SLC2A13, KCNH7, TUSC3, ACAA1, ITGBL1, AK3, GAREM2, UNC5D, MAML2, SLC25A32, NUP107, GARNL3, ATAD3B, RPA1, B3GAT1, COL5A3, PCDH11X, NUDT16L1, ASAH1, TTC14, BCAS2, PAICS, TFB2M, DENND10, ROBO1, TRIM44, PSMG2, NECAP1, RPL15, KIF5B, ZFAND1, USP13, JUND, THOC5, EMID1, FHL2, MRPS22, DNAJC24, RABGGTB, MAZ, RPS19, CDK10, ZFPM2, RANBP3, ABTB3, ARHGAP20, RSRP1, GZF1, SSR1, DOT1L, MAP6, ATP2B2, BEX4, FBXO2, IKBKB, OGA, POLR3B, ATP5F1B, AIG1, BPGM, TUBGCP3, CCNH, SURF1, BLVRA, NXPH3, KIAA0753, DLGAP4, CCDC47, SCN2A, P4HA1, NUP133, SSH3, ACTR3B, KCTD18, RNASEH2C, PMS2, ANAPC5, TMEM237, HMG20A, FBXO21, GPM6B, ZBTB24, FAM156A, IPO5, CHGB, PREX1, P3H4, ATP2B1, LRP3, CCT2, ANXA7, PRKX, PSMC6, RAI2, PSAT1, DTNA, ALG8, UBFD1, NFRKB, SCARB2, SYT13, JADE1, HS6ST2, LRP1, AKAP13, NDUFAF6, ELK1, MCM6, VPS37A, KCNJ16, DOP1A, RAB11FIP2, MRAS, SNRK, ZNF75A, RNF34, SDR16C5, SRPK2, CDKN1C, ZNG1A, EIF4EBP2, TNIP2, RAD50, CELF4, SEH1L, NBPF14, INPP5A, C1orf122, ATP6V1G1, KBTBD6, CXXC1, FRG1, HIPK2, TENM2, THRA, MFN1, PRKAR2A, WSB1, PARP2, COG5, SLC5A3, ZMYND8, AP5Z1, CYRIB, ZBTB43, GSDME, TAF6, TBCE, ELAVL3, NDUFB2, PEX10, GSKIP, KLHL42, NNAT, STXBP6, SPCS1, FBXW4, GGNBP2, PSME3IP1, PIGY, HAPSTR1, CDC42EP4, SLC20A1, HARS1, PLEKHB2, SLC25A29, ARID1A, PPIH, TCEAL7, NME7, MARK1, SLC31A1, TRIM8, GTPBP3, HNRNPR, ITFG1, SNX14, DVL1, USF2, MICU3, BEX2, NMD3, PHF20, MEST, MIB1, SARNP, SRRT, BTBD7, RABGEF1, CLTC, ZNF592, RIOK1, RPS11, RPF1, ANKRD40, WDR33, BOC, CLASP2, NAPEPLD, TNPO1, IFT38, MAGI2, PEX3, TMEM184B, ANP32A, G6PC3, PCDHGA4, CIAPIN1, TBC1D13, GRSF1, LDLRAD4, PUM1, IL6ST, PPARA, LAPTM4B, LTAP1, CAMKK1, PRELP, TM9SF2, GALC, HNRNPL, CHMP1A, VMP1, ITGB1BP1, SRP54, SOSTDC1, SLC39A13, YPEL2, SLC39A10, HNRNPA3, CADM1, SRSF7

Column: Table2.xlsx-AD_SFG-Gene
Caption: lists of differentially expressed genes (DEGs) directly from the original study (Liang et al., **2**)  Click here for additional data file
Genes (867): CYP4V2, NFKB1, SV2B, ARL4D, OLFM3, TRAPPC4, PACC1, ZNF839, PCDH7, WDR89, SCFD2, MKKS, MRPL2, DDX20, BTBD8, GALNT13, SYT4, BASP1, MKNK2, TP53INP1, NEDD4L, NFASC, IRS2, ERAP1, RCAN2, CORO2A, ISCA1, PPM1E, PCBD1, CLPTM1L, DCAF13, NUP50, XAF1, PSMD1, SPON1, VIRMA, SKIC8, ECHDC1, COMMD5, POMP, GHITM, PRSS2, CCNB1, SLC25A12, GOLGA8B, HABP4, STX7, ST3GAL3, DYNC1I1, DGKI, KCNMB2, NRXN3, ARHGAP26, WARS2, SNTB2, RTN3, HBS1L, MALSU1, RTN4IP1, SERPINB6, KATNAL1, POLR2K, INTS6L, COL27A1, ITGB1BP1, AREL1, IDH3A, RWDD2B, SSH2, SCYL3, GNB5, LRP12, NDUFB3, CDH22, DLG3, UBE2D2, ENY2, TIMM23, GOLGA2, U2SURP, EXOG, DDX10, TRAPPC2L, IVD, ANKLE2, SLC18B1, SDR16C5, EXTL2, ARMC8, NEGR1, ZRANB3, MRPL21, CDADC1, TIMP3, GLS, ANO8, LYRM2, WDR48, CSNK1A1, C4A, SYNRG, ETNK1, TMEM186, TAOK3, PICALM, SNU13, HNRNPUL2, ZNF337, MSI2, SIRT3, DYNLT3, NDFIP2, GGCX, PIAS2, ARID5B, PSIP1, CEBPZ, RABEPK, ELAVL1, PTPN2, PHTF1, AFG3L2, MYO10, MKRN1, BUB3, GMDS, TM6SF1, PDE1A, RIC1, FHL2, ZNF544, ZC3H7B, ACTR3, RMI1, RAB11FIP3, CORO1C, MAPK13, DAZAP2, SLC7A2, PDHB, NIT1, NDUFA1, ACSL1, GOLIM4, TUBGCP2, ST8SIA5, SULT4A1, ADAM33, GPR68, PFDN2, LRRC49, POLR3C, ST8SIA3, ICE1, SHQ1, LRCH1, IFT38, MSRA, ELP2, ARHGEF26, DLG1, TDRKH, DNTTIP2, VTI1A, IL17RB, BEND5, CENPF, INHA, ZFP36L1, CDK7, CCK, PITPNC1, FERRY3, CAMKK1, PRPF18, DDX28, RFC4, NAV3, IK, GRIN1, VPS36, PHB1, WWTR1, MOSPD2, ARMCX5, ARF1, MOXD1, NR2E1, ELAPOR2, SENP8, SYAP1, CEP170B, RGPD8, PHF20L1, VIM, SLC27A4, PCGF3, ATRN, PDIA3, HEXB, IGFBPL1, DNAJC18, AKT3, TOX2, OTUD3, FIGNL1, NCOR1, RAB31, DCTN4, PSPC1, HUNK, GOLT1B, MRPL35, SEPHS1, ARMC10, OMG, HS6ST2, DCP1A, PRNP, GOT1, PSENEN, DNAJB6, ENO2, HIPK2, FBXO3, WHR1, BRWD1, TMEM11, LRP4, PCSK2, ANAPC13, ERLEC1, MAPK8, MRPS22, LAMB1, ABRAXAS2, GRAMD2B, ELP3, NAB1, RNASEH1, MRPL47, DNAH9, TMEM9, AIFM1, URM1, ATP6V0A1, PIGC, KIF9, CRADD, DYNC1LI1, TMPO, RUFY3, TOMM40, KAT5, EPB41L3, ACADSB, HMCES, COL5A3, CGGBP1, KLF4, PDE4DIP, ACOT13, POLE4, ZNF232, PPP2R2D, PLEKHA5, FBXO16, COPS8, NFIA, CZIB, PLPP6, SND1, IREB2, UQCRC1, WDR7, FKBP1B, ACTN2, DGUOK, MTMR9, SLC25A18, DTNA, BBS7, CNOT10, RBM25, PAM, GLMN, DENND3, MTX2, GJA1, PITPNB, GPRC5B, CROT, HARS2, GABRD, TMEM38A, G3BP2, DNAJA4, DYNC1I2, UTP11, IDI2, CTDSPL2, RPA1, STK24, ARID1B, ACAD9, RBMS1, CIAO1, TIGD2, SNX2, BCLAF3, TUSC2, MIA2, SNCA, TRMT10A, MAGEL2, VPS33B, G2E3, IDH3B, DNAJC30, ZBTB20, ZNF510, DZANK1, EZR, FAR2, RAB11A, CIT, SLC25A37, CDC42SE2, SAMM50, TRO, GPR158, PARN, PAIP2, DHX35, SHPRH, PSMD13, GABRG2, SLC25A11, SMYD3, SYNCRIP, DSTN, FAM110B, WDR5B, ZNF667, DNM3, TYRP1, ATP7B, HCCS, PCSK5, MRPS25, BDNF, ZPR1, SPINT2, DDIT4, R3HDM1, SUSD4, GRID1, MAGI3, GNPDA2, HNRNPM, PLEKHJ1, RPS6KL1, ANKRD9, FBXO9, PMPCA, API5, STX12, RIOX2, MAP1LC3A, MRPS28, FSD1L, UQCC1, MAP2K4, NDUFB2, SEMA3F, CXCR4, SYP, RFX4, SNED1, MESD, OR2L13, SLIT1, TMEM229B, TMEM245, CHM, CIP2A, AGPAT2, TAB3, PHACTR1, GFRA2, KCTD16, GMPS, CRYZL1, LCMT2, NAP1L2, NECAP1, TTLL5, EPM2AIP1, MRPL55, NUDT6, NOTCH2, MCHR1, NRXN2, NSD2, FGFR3, MAPK10, ZWINT, YWHAZ, PTK2, VSNL1, KCNF1, CCDC174, DIRAS1, TIPRL, EIF4E2, CFAP68, AZI2, RPRD1B, ACACB, ARL1, RTF2, SNRPD1, NTHL1, LIN7B, PDK1, STAT4, GGNBP2, TTPAL, THUMPD3, MTX3, SPA17, SEH1L, DNAJC6, CNIH3, PARD3, RBCK1, CAPRIN2, CMTM8, B4GALT7, SLC25A14, TCF4, UBE2T, PEX3, TRAPPC2, CDC16, INIP, ANKRD29, VTA1, LRRFIP2, UBE2B, SLC7A11, GALNT1, FLCN, GAREM2, RER1, DIP2C, ENSA, SRP72, TRAK1, SRSF2, SMUG1, WDR46, RPL35A, IFT22, INSM2, CAND1, CCPG1, CAMSAP1, MEAF6, TEX264, ITFG1, IMP3, FRMPD2, SLC39A12, ARL8B, CACNG3, SRD5A3, ACP2, SETMAR, ACTL6B, SYNE1, SELENOP, ARPC1A, PTPN9, COMMD4, ABT1, BCAP29, TATDN1, RIC8B, THYN1, OVOL2, PDCD6IP, SLC1A3, USP8, RRAGA, TIMM17A, IMPDH2, TNIK, PTPRA, ADTRP, MDH1B, PLXNB2, MDGA2, SPIDR, ARF4, EXOSC5, CPSF3, FBXO38, CADPS, NME1, SH3BP5L, DOP1A, ATP6V1E1, COX11, NUP88, PECAM1, DNAAF11, CDC42, ATP8B1, LBH, PPP1R17, KCNN3, SRD5A1, DCUN1D3, PRKAG2, HDAC1, NETO1, ZNF830, POLE3, UBE2W, CPD, TOR1A, DHDDS, MBNL1, ELL3, CDC37L1, NDFIP1, NOMO2, TRIM32, TRAM1L1, POLR3A, BPNT2, TRAPPC3, KRTAP5-2, ATXN10, SRSF12, NUBPL, ZXDC, UBE2F, PLCXD3, B4GALT6, ID4, ADCYAP1, EIF6, BMPR1B, PPP4R2, CIDEC, CNTN6, EBPL, LUC7L2, PRMT8, SGPP2, KCNS2, PFDN4, ICA1, LATS2, MAML2, PPIG, PRKACA, EGFR, BMPER, SYT1, TNKS, CACNB2, CD2BP2, PRMT7, YIF1B, PRMT5, PCSK1, THOC3, MT1F, SPATS2, COX15, COMMD9, COPS7A, FAM149B1, TRUB2, KAT7, NRN1, GNPNAT1, KCNJ10, SUPT4H1, CDK13, SAP18, UTP4, PBXIP1, ASAH1, TSC22D1, EEF1E1, SPCS2, TNNI3K, ARG2, HIGD1B, NLN, PPIL2, MYO5B, VAPB, LYSMD1, STX18, EIF5A2, ZNF419, IFT52, SLC25A5, ENC1, BRIX1, POLR2D, LNPK, SORD, PSME3IP1, PRKRA, GPER1, ABHD10, CCDC25, CUL4A, NDUFA12, ACTR1A, SCG5, HNRNPA3, MSX1, EIF5B, FOXJ3, KCNAB1, CRYM, TPK1, ZBTB16, UBE2V2, RABGEF1, FBXL3, GALK2, AK2, METTL18, ATP6V1G1, ARRB2, TXNDC17, SIAE, NEUROD6, MRPS2, ZNF449, GGA2, CHGB, VCAN, HSPB3, PPFIA2, ATP2B2, GLRX3, GABARAPL1, SRP54, GFAP, ITGA2, KCNJ3, MAPK9, GPRASP2, ADAM23, RPP40, ABHD6, ATP5MK, MSH3, MLX, TK2, TXNDC9, MTURN, FIBP, FAM24B, CABYR, PIGP, ZNF615, MED8, RCHY1, LRRC73, RAB14, DMAP1, APLP2, GRHPR, DUSP6, ITGB5, ANKH, IFIT5, STXBP5L, RAB2A, ZNF200, TRAF5, RPS6KC1, PALS1, SNRPN, IQSEC1, GNAL, ADAM9, CFDP1, PRDM2, LMO4, UCHL5, TYW2, ANAPC7, MOB1A, CFLAR, CIRBP, MCCC2, NUDT18, DCAF4, CDKL1, TRIM37, R3HCC1, FGF12, MRPL39, CASQ1, DOCK7, EIF1AX, CHRD, LARP4B, SEMA6D, KIAA0319, HACD1, POP4, AMFR, SOX9, ITPKB, MTERF4, TFB1M, CHMP6, PPP2CA, TRMT6, ARHGEF10, MARK1, SYT13, MAP2, DTX4, RAB11FIP4, SRRM4, CAMK2G, MIDEAS, ZIC2, XPR1, TIMM10B, HAPSTR1, C1GALT1C1, AMACR, CERS6, LEO1, LRFN5, MARK3, ORC3, PXDC1, MRPS9, TMEFF2, RAD23B, PDZD2, MANBA, GGPS1, JADE1, TOR1AIP2, MINDY1, CKMT1B, MPHOSPH8, A1CF, PSEN2, RNF39, ACTN4, PCYT1A, KLC1, SF3B5, HMGCLL1, ZNF415, DMAC2L, ZC3H12B, PCMT1, SLC35E1, FAM167A, RGS4, U2AF1, SNX12, CNPY3, SNRNP35, NUDCD3, HSDL1, NSG1, UBR5, RTN1, ATP5MJ, DZIP3, PAFAH1B1, NIPA1, BEX5, ELAPOR1, ABCF3, PPP2R1B, SPTSSB, PTN, SLC35F3, DRP2, NARS1, CUL1, EGR1, PRKAB1, HEPH, CEP68, TAGLN3, ZNF331, NPM3, STKLD1, MYO5A, SLIRP, SLC35B1, TUSC3, ZC3HC1, NCOA7, RNF175, CDC42EP4, MRS2, LSM8, TJP1, PARP10, DFFA, DDX6, NEMF, IER5, NHSL1, CAPRIN1, PDSS1, CCT5, SYNPO2, DYRK4, LMO7, ACVR2A, PIK3R2, SLC16A7, ANAPC5, NDUFAF5, UCHL1, VAMP2, DPP6, SLC1A6, TUBA1C, KMT5B, MAGI1, TRIB3, RPF2, ATG7, FYRD1, BABAM2, FUCA1, ZFHX3, WWOX, ICMT, BNIP1, FH, TNS3, HS6ST3, CHMP1B, BHLHE22, ADD2, NPM1, EXO5, MAP2K5, NSF, MLLT11, ZNF223, YEATS4
